Paper: PMC11000445
Gene lists read by software from the paper's tables and supplementary files (Rummagene). Names were converted to human gene symbols, whatever the organism studied; row order is not kept.

Column: Supplementary_Data1.xlsx-Sheet1-Unnamed_1
Genes (415): NFS1, PRKCA, ATM, DNAJB6, IDH1, SUV39H1, GPAT4, BRD4, CREB3, IFNA21, SLC7A11, PARP15, USP11, ELOVL5, NR1D2, EGFR, MS4A15, SRC, MEF2C, IFNA2, KDM4A, BRPF1, TNFAIP3, RICTOR, G6PD, MARCHF5, PPARG, PLA2G6, TGFB1, CISD3, FADS2, USP35, PARP2, TTPA, IL6, MYB, NT5DC2, RRM2, SELENOI, PEX10, PARP1, TRIB2, STK11, ACADSB, CAV1, MAP3K14, MAPKAP1, NUPR1, TOR2A, PANX2, FNDC5, ULK1, DDR2, ETV4, LCN2, YTHDC2, ALOX15B, BECN1, GRIA3, AKR1C3, OSBPL9, SLC1A5, TFAM, HIF1A, SLC25A28, AR, EGLN2, LYRM1, KLHDC3, MPC1, AKR1C1, SMPD1, HMGB1, SMAD7, RBMS1, SLC16A1, SIRT2, RPTOR, IFNA7, VDR, LGMN, NOX5, PRKAA2, AEBP2, ALOX12, TLR4, SQSTM1, LCE2C, ABHD12, AIFM2, TIMM9, PHF21A, MDM4, GCH1, CDH1, TRIM46, CHMP1A, TSC1, TFAP2A, TIMP1, ATP5MC3, ATG5, IFNA14, MAP1LC3A, ANO6, ATG4D, WIPI1, TMSB4Y, FGF21, IFNA5, FBXW7, IFNG, PARP8, CS, ENO3, EZH2, KDM6B, MTOR, NEDD4, PROK2, PARP9, P4HB, IL1B, SAT1, QSOX1, PGD, PLIN2, MIB2, PTGS2, NRAS, CD44, BACH1, PEX3, TRIM21, MAPK14, HRAS, IFNA4, IREB2, PPARA, CPEB1, FTMT, GSTZ1, AGPAT3, TGFBR1, PRR5, ALOXE3, FH, CISD2, PGRMC1, ZFP36, CDO1, SIRT3, IFNA13, PHKG2, AGPS, GABARAPL2, YAP1, PEX6, ACSF2, CP, PEX2, RELA, LAMP2, ZEB1, SESN2, SLC3A2, MT1G, DECR1, DCAF7, BID, PRKAA1, ACOT1, MICU1, DUOX2, HSPB1, POM121L12, SLC39A14, CISD1, LONP1, DUOX1, PRDX6, PDK4, TF, CREB5, CBS, CHAC1, PEBP1, TAFAZZIN, PANX1, TMSB4X, FLT3, MAPK9, EGR1, MYCN, BRD3, ADAMTS13, CYGB, SMG9, SIAH2, CYP4F8, PAQR3, LPCAT3, MDM2, ACSL3, SOX2, IDH2, JUN, PARP10, SIRT6, CYBB, FZD7, KDM5A, FXN, ENPP2, FTL, EPAS1, DAZAP1, ALOX15, CTSB, CYB5R1, AQP8, YY1AP1, LIFR, ARF6, ATF3, GALNT14, FTH1, STING1, VDAC2, LIG3, IFNA10, WWTR1, CDKN1A, PTEN, CAMKK2, AKR1C2, PTPN18, KLF2, NCOA4, SLC11A2, NOX1, TBK1, GSTM1, AMN, DPP4, SOCS1, PARP3, IFNA16, PARP4, ATG3, PARP14, TP53, MLST8, CGAS, IFNA17, SREBF1, NR1D1, HSF1, PARK7, AQP5, ACO1, ABCC5, DHODH, SENP1, CCDC6, OTUB1, ABCC1, INTS2, NF2, PML, GSK3B, FAR1, MAPK1, CDCA3, NOS2, MAP3K11, IFNA6, BCAT2, KIF20A, FURIN, BRDT, IFNA8, HILPDA, NOX4, TFR2, CARS1, BRD7, GJA1, USP7, CDC25A, GABARAPL1, AQP3, COPZ1, TYRO3, NCOA3, CHP1, ALDH3A2, TP63, NOX3, ATG13, BAP1, FADS1, SREBF2, CHMP6, NR5A2, HMOX1, PARP16, METTL14, NEDD4L, SIRT1, KMT2D, PIR, ELAVL1, TERT, BMAL1, MUC1, SLC38A1, ASAH2, ATF2, MFN2, MLLT1, NR4A1, GLS2, ATG7, SLC39A7, MTDH, EMC2, VCP, ADAM23, DLD, ACSL4, KEAP1, BRD2, MGST1, PPARD, NQO1, COX4I2, PDSS2, RARRES2, CIRBP, HCAR1, MAPK3, SCD, PRDX1, MIB1, PROM2, MTCH1, MMD, ATF4, GOT1, SNCA, SNX5, IFNA1, CFL1, IDO1, NDRG1, AHCY, PARP12, KDM5C, CLTRN, LPIN1, POR, TRIM26, DPEP1, TXN, PIEZO1, CDKN2A, ACVR1B, FABP4, KRAS, SCP2, MAPK8, CREB1, PEX12, WIPI2, MIOX, RB1, TMBIM4, PPP1R13L, CA9, AKT1S1, ADIPOQ, ACSL1, CD82, ULK2, CHMP5, PIK3CA, HSPA5, GPX4, GDF15, BEX1, FOXO4, PTPN6, GLRX5, SRSF9, STAT3, ALOX5, NFE2L2, SLC40A1, TFRC, ATG16L1, HDDC3, PARP11, HELLS, SNX4, ALOX12B, RPL8, FANCD2, KDM3B, PEDS1, PARP6, GCLC, ISCU, MTF1, ECH1

Column: Supplementary_Data2.xlsx-Sheet1-Table_SII_Base_sequences_of_the_forward_and_backward_primers_for_the_hub_gene
Genes (8): ACTB, TIMP1, SNCA, SLC40A1, GJA1, CDKN1A, SCD, CYBB

Column: Supplementary_Data3.xlsx-Sheet1-Table_SIII_Differentially_expressed_genes_of_GSE26887
Genes (1417): FNDC1, CORO1A, HBP1, RANBP6, CLYBL, AMT, CEP170B, CLPTM1L, RYR2, SLC35C1, SLC25A25, TAS2R19, SVIL, ZNF704, ANKRD36B, SPINK1, SEMA6D, OR2L2, SETMAR, TMED9, HMGB2, EHD3, GBE1, KLHDC1, LY75-CD302, FRMD4B, IFT80, AFF3, SPATA6, LMNB2, FSTL3, AGTRAP, EPCAM, A4GALT, SLC7A5, PDIA4, SH3GLB1, COQ5, PYGL, FZD7, TFRC, FAM13A, SAMM50, TCF4, WDR13, DET1, TNFRSF12A, GRB2, LDHA, RAB15, OR51E1, BAZ2B, DCLK1, DHX37, SGIP1, CDKN1A, ATP10D, PDIA6, CYP4X1, FAM216A, EXOSC2, MLYCD, AMY2B, KLF12, KRT8, LCP1, ZNF91, TBX5, KIF1B, EMP1, TRAK2, RPSA, CCDC171, ACOX2, METTL22, PSMC5, CCDC141, DTWD2, FAIM2, PRDM5, TGFBI, NAMPT, FBXO32, IMPACT, PDE1A, NCS1, SGCD, SLC50A1, KCNAB1, ZFP37, OR2J3, TMEM71, HLA-DQA1, GLRX, PRKAR2B, ABCA10, DAGLB, SLFN12, IFITM3, SESN1, FAM117B, CHDH, CCL11, CCDC28A, GOT2, EGF, NRSN2, TMEM140, NME1, CD68, PHC3, THBS1, FAM13C, C1QTNF7, ZNF415, NOP10, RANBP3L, AMY2A, OR6B1, DAZ4, MTRES1, RABGAP1L, MAOB, ITIH5, TIMM17A, PEA15, SEC61B, EIF4H, HYOU1, NNMT, OR4K2, NEB, RPS5, REEP3, LMOD2, NEK3, LYPLAL1, CCL5, ANO1, OR2L8, ARHGAP1, VSTM4, HLA-DPA1, ADGRE2, CYTH4, ICAM1, HMGN2, PDK2, VARS1, ZNF630, CCT3, ASB11, MAFB, CD36, H3-5, MFSD2A, CFAP61, RBMY1J, SLC25A44, PPFIBP2, CPEB3, GGTA1, SLC2A3, PHF3, LARGE1, SGCB, SELPLG, ABHD11, PIP4P2, TUBE1, RANBP17, SLC20A1, MMP19, SERPINA1, PES1, GBP4, DRC8, P2RY13, ANKH, EIF5B, PCMTD2, PAG1, ADAM19, FUS, SMARCA2, SLX4IP, S100A1, FCGR3A, SMAD1, CDH6, PLA2R1, OMA1, RRAD, PGAP6, LCLAT1, CEP126, PIK3IP1, TSPAN12, EFHC1, ZNF280D, LRRCC1, RERGL, SHMT2, LAPTM5, RGS6, GPRASP1, ABCC3, IARS1, ARHGAP28, PRKG1, SLCO4A1, CCDC3, FCER1A, ATG101, DHX16, KLHL13, ZNF214, CRIP2, ACAA2, ID1, OR4M2, DDX3Y, ZMAT1, DSG1, NFE2L1, CARS1, FGD4, TENM3, TREM1, THNSL1, HLA-F, CCR1, SEPSECS, IL4R, GART, RUSC2, USP17L15, EXOC6B, SIGLEC16, CENPV, ABCD2, PTCH2, SACK1B, SLC1A5, STK33, MEF2C, ZNF479, P2RY2, B4GAT1, LANCL1, JMY, EIF1AY, SGPP2, ZNF658, SH3BGR, SLC38A3, LRRK2, ENTPD1, CRYM, NF2, YKT6, MBD3, ACE2, EBNA1BP2, CD59, CHI3L1, SULT1C4, DUS1L, PTP4A2, TRIM64B, TUBA4B, AQP9, IL33R, SLC39A7, RPS12, TPCN1, FPGT-TNNI3K, KLHL7, PCBD2, ARL15, SIGLEC9, ACTG1, TTYH3, MYO1F, RNF141, ITGAM, CLASP2, PDE5A, ARAF, SPOCK1, MEOX2, CFL1, PHTF2, CSNK1D, PCSK5, LILRB3, EIF3I, SRM, SH3TC2, COL6A3, CGNL1, PLD1, WDR49, UGT2B11, ANKRD36, DDX3X, PPP1R12B, CRISPLD1, SERPINH1, PLCE1, ZNF248, DPH2, SLC7A1, TFE3, SAMD9L, DDI2, RARRES1, VWA8, SNRPB, LAMC2, GARNL3, TIAM2, PPP1R1C, LHFPL2, ADSL, ZNF844, THSD7A, SMPDL3A, LIF, BMP6, ZC3H6, CD180, IRAK1BP1, ADRA1B, SOCS3, LRRC37A2, PDE4D, ELL2, HMGCLL1, PXYLP1, HAVCR2, CYBB, TAS2R4, ZNF429, TP53INP1, GRM1, BAGE3, PIGA, AGTPBP1, ANK2, SLC25A27, OR51F2, ANKRD13A, RBPMS2, TSPAN1, APBB3, KLHL40, CTSO, CARF, SLC52A2, PROX1, NPAT, POPDC1, UTY, RNF122, EIF4G1, FADS3, STXBP6, GJA5, PCCA, CD300E, EMILIN2, KLRG1, S100A3, SPP1, CPT2, CDH23, PCMTD1, GOT1, FMO2, DRC4, FOSL2, LRRC37B, RPRD2, CNN1, P2RX5, ZNF610, FBXL4, SDHC, FADS1, SFRP4, KBTBD3, FGF12, HSPA2, STX4, GHR, CEBPB, DEFB107A, ABCG1, BDH2, COLGALT2, LILRA5, SERPINE1, CTSC, CPE, COL6A1, ZBED8, DDX60L, ALDH5A1, AKAP11, PARP8, RTL9, SLC22A5, S100A16, LTBR, FNDC5, SPCS3, NOSIP, ALDH1B1, PPP4C, PLAG1, PDGFRA, C3orf52, RDH5, OMD, RIMKLB, DLG1, AP3M2, PRELID1, F2RL1, FCGBP, TLR2, NCKAP1L, SCN2B, HJV, ZNF177, MRTO4, ACTA2, SZRD1, EIF2AK2, SLC39A14, RANGAP1, MAP2K5, HADH, H1-0, DKK1, ZNF493, SLC38A6, ATP1A1, TRIM51, RPL22L1, SEMA6B, PSMB6, NFASC, KLHDC2, FGF1, TMBIM1, PLTP, NAALADL2, FBXO40, GAP43, NBEAL1, SAP30BP, PPP1R3C, CR1, DNAJC28, DOT1L, DAZAP1, PELO, OR51A4, FNIP1, FRK, LBH, S100A8, TAX1BP3, CEP192, OCIAD2, TSPAN7, FAM216B, OR6P1, QTMAN, SNAP91, TPD52L1, VPS26C, DDX21, FZD4, NME5, CLIP1, GSTA4, ADAMTS9, PMP2, JDP2, TMEM232, ZNF737, SGMS2, ANKRD36C, LIAS, UBASH3B, NRK, FKBP11, RBM3, SLC16A9, ZNF404, LOXL4, MIER2, FCN3, C12orf75, ZPR1, MYC, ZBED4, LDAF1, PRELP, CYP1B1, NPAS2, TMEM165, MUC3A, EZH1, GPR52, ZNF233, ADAMTS4, GPAT4, MICU3, ZNF780B, SMC6, SMCO1, OPN1SW, PNISR, KCNIP2, TNKS, HMOX1, USP13, NUP188, ITPKC, FLACC1, LY96, HDAC9, AVEN, CMBL, TRIM55, YWHAH, TUBA1C, CD63, HNRNPAB, SLC6A1, PDK3, TUBB4B, TYROBP, CCNG2, ARHGEF28, CPED1, STAB1, MBOAT1, CITED2, GAS7, INMT, SLC25A20, C10orf71, AS3MT, R3HDM2, RCAN1, IFI30, SLC38A5, SATB1, PPWD1, ABRA, CRISPLD2, PMEPA1, LAMA4, SLN, EMP3, ECH1, CD274, TXNL4A, CARM1, ELOVL6, DIRAS3, PFKFB3, AMOT, BBS10, CBY1, ZNF680, NUDT6, SLC25A40, ARHGAP23, PTPN1, ID2, OR9G1, FCER1G, TRIM49C, MTURN, ERRFI1, CFAP263, BCL9L, TET1, CMYA5, PRKN, FMO4, ALG3, MTCH1, C1QTNF9, RPN2, PDE10A, SURF4, SLC9B1, SLA, FAM90A7, CES1, ZDHHC15, EPB41L3, NGFR, OR6C3, PTX3, ZNF827, PLCB4, PRRC2A, MME, ACADM, SLCO4C1, HEMK2, ST8SIA6, DSC1, GMPPB, PDPN, ALDH1A1, SUN2, SPX, MID1IP1, SLC5A6, CLCF1, RCC1, PCLO, ZNF626, GLCCI1, ENO1, SCX, CFAP70, LGALS1, ORMDL2, DPY19L2, DMPK, LETMD1, TIPARP, MAP3K3, ANKMY2, DHRS11, OTUD1, RETREG1, IFIT1, DUSP5, IAPP, GJA1, GNL3, PLAUR, AGO2, YPEL2, APOBEC3C, ABHD5, CD24, CYBRD1, ABHD2, ATM, KLHL41, SINHCAF, PLCH1, RCN1, PIM1, OR2M7, JPT1, ABCB4, CPT1B, DSG2, COL14A1, ARV1, ITGB2, PLA2G2A, SLC35A2, ASB14, LYVE1, CD44, TRAK1, TENT5B, TESK1, NUDT4, NT5C1A, OR51L1, ZFY, PKNOX2, NICN1, SLCO2A1, RMDN2, LRRTM4, SRPX, IPO5, LIPG, TMEM135, HIF1A, DNALI1, MSANTD3, ANOS1, GOLGA8O, PLAGL1, GATAD2A, ARRDC3, RIPK2, TIMMDC1, ANPEP, ATP1B3, ARPC1B, ATP8A1, RPS17, RGN, MYDGF, HLA-DRB1, XYLT1, NEK10, S100A11, OR14A16, ASB15, JUN, FTSJ1, SUMO1, ANXA2, OR51B4, CYYR1, PPRC1, LGR4, OGN, ZYX, WDR46, LIPT1, EHHADH, DEFB105B, GAGE12F, SLFN13, ANXA5, RESF1, MAPRE3, IFI6, FMO3, LRRC59, AMPD2, TOB1, TAS2R50, MTX2, ACAD10, CHRM2, LIG4, LDB2, RBM4B, KCNJ2, LMOD3, KLHDC8B, TUBA4A, SPHKAP, IFITM2, ZNF33B, ATG14, PRKAA2, KIAA0930, DNAJB5, SORBS1, ZNF528, LMCD1, CDS2, DNAJA4, KRAS, MID1, BAG6, MYL4, CALU, TUBB6, CD248, DNAJC19, FPR1, CCL2, TNFRSF1A, MTHFD2, MAP3K5, PTPN20, FXR1, OR5H15, SCN7A, PFKP, TIMP1, FASN, NR2C2AP, TET3, CCT2, RPL29, CAPS2, MT1A, PDE7B, CADPS, CEBPD, WDR48, ERI2, THEMIS2, DDR1, SNRPC, PPP6R1, SPIN1, TRIM22, FLNC, GAS2, UGT2A3, SSR3, PREX2, MGST1, CLTCL1, GNPNAT1, AREG, RPL35, PI4K2A, RPS15, CORO1C, ADAMTS15, CAV2, SLITRK6, SERPINA3, IPMK, C1QTNF9B, IGF2BP2, CIRSR, ZNF25, BCL2L1, FGD6, CCDC125, HAS2, SMIM30, TMUB1, VDR, SOX6, JAGN1, NDUFB5, FLII, RABGGTB, IL24, P2RY14, PCDHB5, SMIM8, SLC11A1, FDFT1, DBNL, BEX1, CCT5, NPPA, HTR4, FBXO25, MYOM2, MAEL, LDLR, NPR3, MINDY1, BOP1, IPO4, HYKK, RUNX1, XIRP1, CLIC4, WDR1, OSGEPL1, TXLNB, ABCA8, AEN, BRINP3, ABCC9, DGKD, JAK2, ITGA5, PFN2, FAXDC2, VPS13A, CILP, EIF5AL1, PTPN13, NOP2, SEMA5A, LRRC39, TUBA3E, SREBF1, LRIG1, CHCHD2, TNFAIP6, NCOA2, DPP3, ITGA7, RPS6KA3, LIMCH1, SAT1, GTF2A1L, CTIF, OR4F29, MPDU1, EFCAB7, SNRPD1, CYSLTR2, HAPLN1, EPB41L2, RAB30, OR4K5, ZDHHC9, PPA1, ABHD10, MUSK, ZNF518A, ISCU, RRP12, ZNF622, RNF180, MYH9, ATP6V1F, SEC13, TLR3, H3C6, RAD54B, OLFML1, MDH1B, POLD2, BTBD8, HSPB1, RPS2, STAMBPL1, TMEM116, HERC1, DHCR24, DHRS7C, LMOD1, USP12, PI15, FKBP4, RIC8A, DENND1B, UGT2B28, SULT1C2, SAMD12, KLF16, PLAU, TANGO2, C5AR1, NMNAT3, SELENOP, SH2D4A, SLC38A12, NCLN, PER1, KBTBD8, NECAB1, ADAMTSL1, PTPRE, COTL1, CTSF, BLZF1, CBX6, USP9Y, KIZ, HERC6, MYOT, ACSL4, C2CD5, BRMS1, ZNF808, S100A12, METTL1, NT5DC3, BCL3, SEC61A1, PCYOX1, PTCD2, GCOM1, MATN2, FHL1, ACSF2, ACKR4, ACADSB, MYH11, TTLL1, RFX3, EIF4A1, OSMR, UFSP2, SUCLA2, ADAM12, RPS4Y1, TBCK, ZBTB25, NTRK2, SRF, ALDH1A3, MSN, CDK2, S100A9, CSRNP1, DUSP19, ARG2, FURIN, MELTF, ABHD4, SVIP, PPP1R14B, URB2, DPH5, MPPED2, RORA, KLC2, VPS45, GADD45G, TCP11L2, TRPC1, FREM1, ABCA9, EIF3B, RPLP0, BCL2L11, CENPC, CHRDL2, CCDC86, KRTAP9-2, RTL8B, BMP8A, ULBP3, PXDC1, NCAM1, RPS6, UACA, OR11H1, DNM3, GSTK1, SLC40A1, SERPINB8, NEK1, RFX7, ZNF717, TTLL7, ZFP36, PLXNA1, OGA, IL6, MAL2, KANSL1L, PGAP2, SIRT5, PVR, ERMP1, CTDSPL, XAF1, DCLK2, ASB4, DOCK2, MVP, RPP40, NUDT7, ADGRE5, ACTB, SLC16A4, DRAP1, RRAGD, GLUL, UCK2, SVEP1, DEFB130A, SH3GL1, MSC, PEX12, LRRC49, MIDN, NOC2L, PHLDA1, RPN1, MTA2, ZDHHC16, SLIT3, MCFD2, EFHD1, HSPA6, SAMSN1, JPH1, PPM1G, DLK1, ANKRD29, ANKRD2, SLC25A4, LPAR6, VDAC3, SLC36A4, PLIN3, SLC3A2, SLC44A5, ATXN7L3, CHRNB1, FBL, SH3BGRL, PAMR1, PTCHD4, PTGER2, STIP1, PHGDH, NKAIN3, ZNF763, GABARAPL2, CCDC93, HTR2B, SCD, CCND1, MT1M, ASPA, SLC7A2, SIK1, OLFML3, UGCG, OR2A42, IL17RA, ETFDH, PHF23, PALMD, USP38, GPCPD1, MAPDA, YPEL1, BYSL, TSPAN6, SLC27A4, PPP1R3A, PARD3, TKT, LRRC28, TRIB1, RTN4IP1, SPHK1, LMO3, SLC25A26, IFI44L, BCAS3, TTLL3, TM6SF1, MGST2, RRBP1, COL21A1, HMGN3, NAPEPLD, YRDC, HCK, SLC16A7, PLPPR2, NOL6, TES, ZBTB20, SLC2A1, POLB, MEIS1, CETN3, CRBN, CCT6A, LILRB2, PLEKHA5, SEC24D, PPARGC1A, TUBB, POR, CSRNP3, UGP2, PPP2CB, APBB2, ZNF483, PRUNE1, SSPN, RHOBTB1, TUBA3D, LRTM3, DDX60, PDCD4, EMC6, KCNN3, SH3BGRL3, DDO, PON2, RGS16, IL1R1, NABP1, VSIR, MAP3K6, VSIG4, TMEM43, GPR63, OR10K1, ORC3, ATOSA, MAPK10, PGLS, RDH10, DEFB109B, HLTF, TUBG1, BID, COQ9, MYCT1, SEMA6A, SEMA3D, ANKRA2, ACSM3, YIF1A, ITGA3, RNPC3, ART4, CD163, FAM217B, TIPE3, PDCD11, PEX1, FHL5, DYNC2H1, ZNF283, RGS7BP, KIAA0040, METTL24, FHIT, HK2, LILRB5, XRCC4, ARRB2, IGSF10, ARHGEF9, APH1B, OR2M5, TMEM106B, RGS5, ALOX5, KDM5C, NEBL, RFTN2, PTN, FRZB, NTN4, RXRG, CHAC2, MAP2K3, RNF145, LRRC8A, AMD1, BMP4, ZNF676, TEAD4, PANK1, PCDH7, HMCN1, ZNF253, ICA1L, BBS2, PSMD2, KLHL38, ZNF730, HEG1, POGZ, CTPS1, EPHX2, OR8B3, PLEK, PFKFB2, APOO, INTU, CILK1, ARHGDIA, ANO5, NCF4, C4orf33, ATP6V0C, APLF, WFS1, SLC25A30, CDV3, TUBA1B, SELENOS, JUNB, OR8K5, RAD23A, XIRP2, MYH10, PEX7, BTN3A1, NCKAP5, OR4K15, METTL25, TFDP2, AQP3, NACC1, SLC19A2, PRKAB2, AKT3, ALPL, AKAP1, GPAM, AAK1, RPS6KA6, WWC1, FITM2, CLK1, PRDM1, ECM2, TNC, RAN, SESN3, TOGARAM1, FBXL20, FAM227B, MSR1, BAG3, GABPB2, CRIPT, RBMS3, NOP16, TRIM45, ARHGEF6, KLF6, OR4C13, UAP1, SELE, TMT1B, PACRG, MCMDC2, KCNJ3, CNTNAP3B, AK3, GZMK, DZIP3, RAMP1, NES, PIGW, SLC1A4, TNFSF10, ACLY, PARVG, RASL11B, EIF6, SCN3A, CLTB, PPP1R14C, GFPT2, RBM43, FYCO1, CDC42EP4, SAMD9, KDM5D, PLP2, NAP1L3, GSTM2, ARHGAP15, GRAMD1C, NRG1, RAD9B, SGK1, TRIO, MLLT3, EMILIN1, THOC6, ITGA8, ADGRG1, TMEM182, TTC3, PLXNA4, ATP13A1, FHL3, ADAM32, MEDAG, SLC39A1, SMOC2, ARMC8, CX3CR1, SLC16A12, CDC37L1, STAT3, DEPTOR, KLHL24, TM7SF2, CC2D2A, CTSK, MNS1, EPHA7, LRRC8B, C19orf47, OR6C76, IRS2, IGBP1, CHAC1, JAM2, PLK2, PRKD1, ITGA11, RNASE2, RHOU, DOP1A, C6, LPAR4, RUNX1T1, LTBP1, C3, GIMAP4, TMEM254, DAPK3, NIT2, MAP2K1, GADD45B, RPL39, AASS, SLC16A10, SNCA, ASB1, PKD1L1, C1orf162, CAVIN2, GLT8D2, SPTLC3, ATP1A3, NNT, IGFBP7, CREBRF, ZNF160, PANX1, G6PD
